Paper: PMC4480760
Source: Rummagene, which extracts columns of genes from supplementary tables. Genes are given as human symbols even where the study used another organism, and not in the table's order.

Column: oncotarget-06-8388.nxml--A
Caption: in CK-AML. Mutations in the other genes were almost exclusively found in NCK-AMLs (Table **2A**)  Frequencies of mutation in ASXL1, RUNX1, DNMT3A, NPM1, FLT3-ITD and TP53 in the 125 AML-MRC patients and according to the karyotypes (A) and to the cytogenetic risk groups(B)NASXL1RUNX1DNMT3ANPM1FLT3-ITDTP53CK = complex karyotype; NCK = Non complex karyotype
Genes (5): RUNX1, TP53, ASXL1, DNMT3A, NPM1
